Paper: PMC8470710
Gene lists read by software from the paper's tables and supplementary files (Rummagene). Names were converted to human gene symbols, whatever the organism studied; row order is not kept.

Column: biomedicines-09-01220.nxml--Gene_Protein_Name
Genes (11): THBD F3 ACE2 NRP2 VCAM1 ICAM1 IL1B RPL15 PECAM1 CXCL10 NRP1
